Paper: PMC12397317
Source: Rummagene, which extracts columns of genes from supplementary tables. Genes are given as human symbols even where the study used another organism, and not in the table's order.

Column: 42003_2025_8771_MOESM3_ESM.xlsx-Fig_4e-Unnamed_0; 42003_2025_8771_MOESM3_ESM.xlsx-Sup_Fig_6b-Unnamed_0; 42003_2025_8771_MOESM3_ESM.xlsx-Sup_Fig_6c-Unnamed_0; 42003_2025_8771_MOESM3_ESM.xlsx-Sup_Fig_6d-Unnamed_0
Genes (8): JAK1 JAK2 JAK3 STAT1 STAT3 STAT5A STAT5B TYK2
